Paper: PMC5066258 (part 1 of 3)
Source: Rummagene, which extracts columns of genes from supplementary tables. Genes are given as human symbols even where the study used another organism, and not in the table's order.

Column: srep35224-s6.xls-Bf28-Unnamed_1
Caption: Dataset 5
Genes (1891): AAGAB AAK1 AAR2 ABCA5 ABCB7 ABCC1 ABCC11 ABCD3 ABCF1 ABHD14A ABI3 ABLIM2 ACAA1 ACACA ACAT1 ACBD3 ACBD6 ACIN1 ACOT8 ACOT9 ACOX2 ACP4 ACSF2 ACSL4 ACSM5 ACSS2 ACTA1 ACTN1 ACVR1 ACY1 ADAMTS16 ADAMTS6 ADAMTS9 ADAMTSL4 ADCY4 ADGRD1 ADGRL2 ADH5 ADHFE1 ADIPOR2 ADNP ADPGK ADPRHL1 ADPRS ADSL AEBP2 AFDN AFF4 AGAP3 AGBL4 AGFG1 AGTR1 AGTRAP AHCY AHCYL1 AIDA AIF1 AIFM1 AK1 AKAP11 AKAP9 AKIP1 AKIRIN1 AKIRIN2 AKR1B1 AKT2 ALCAM ALDH1L1 ALDH2 ALG12 ALG13 ALG14 ALKBH3 ALKBH6 ALKBH7 ALKBH8 ALOX5AP AMBRA1 AMOT AMOTL1 AMPD1 AMT AMZ2 ANAPC7 ANGEL2 ANK1 ANK2 ANK3 ANKH ANKRD12 ANKRD13C ANKRD17 ANKRD23 ANKRD27 ANKRD39 ANO10 ANO5 ANXA1 ANXA2 AP1B1 AP1G2 AP2A1 AP2A2 AP2M1 AP5M1 APBB2 APC APIP APLP2 APOOL APP AQP7 ARAP1 ARAP3 ARFIP1 ARHGAP12 ARHGAP20 ARHGAP21 ARHGAP24 ARHGAP25 ARHGAP6 ARHGEF10L ARHGEF12 ARHGEF2 ARHGEF6 ARID4B ARID5B ARK2N ARL1 ARL5B ARMC6 ARMCX3 ARNT ARRB1 ARRDC3 ART3 ARVCF ASB11 ASB15 ASXL1 ATAD1 ATE1 ATF6B ATF7IP ATG10 ATG13 ATG4A ATG4D ATG5 ATG7 ATG9A ATIC ATL2 ATM ATN1 ATP11C ATP13A1 ATP1B4 ATP2A1 ATP2B3 ATP5F1B ATP5F1E ATP5MC1 ATP5ME ATP5MF ATP5PO ATP6AP2 ATP6V1H ATP9A ATP9B ATXN7L2 AXIN1 AZI2 B4GALT5 BACH2 BAG1 BAG6 BAIAP2L2 BAP1 BAX BCAM BCAP31 BCAT2 BCCIP BCKDK BCL2L12 BCL2L13 BCL3 BCL7B BCL7C BCLAF1 BCOR BCS1L BET1 BET1L BFAR BIN1 BIRC2 BLTP1 BLTP2 BOLA3 BPHL BPNT2 BRD10 BRD2 BRD8 BRF2 BRIX1 BRMS1 BRPF1 BTRC BUD31 C15orf40 C18orf54 C19orf53 C1QA C1QTNF2 C1orf21 C1orf35 C1orf50 C1orf54 C5orf22 CA3 CA9 CACNA1S CACNB1 CADM1 CALD1 CALHM2 CALML4 CALR CALU CAMK1 CAMK2D CAMK2G CAMKK1 CAMKK2 CAMTA2 CAPN5 CAPZB CARM1 CARNS1 CASQ1 CAST CASTOR1 CATSPER2 CAV2 CCAR1 CCDC186 CCDC25 CCDC28A CCDC51 CCDC61 CCDC62 CCDC9B CCL5 CCNI CCNT1 CCNYL1 CCSER2 CCT7 CD164 CD247 CD300C CD300LG CD34 CD36 CD86 CDC26 CDC42 CDC42BPA CDC42BPB CDH11 CDK10 CDK16 CDK17 CDK20 CDK5RAP1 CDKN3 CDS2 CENPQ CEP120 CEP135 CEP63 CEPT1 CERCAM CERS4 CERT1 CETN2 CFAP298 CFI CHCHD10 CHCHD3 CHD1 CHD2 CHD3 CHLSN CHMP2B CHPT1 CHRDL1 CHTOP CIAPIN1 CIB1 CKMT2 CLCN3 CLDND1 CLIC5 CLINT1 CLK1 CLK2 CLK3 CLPX CMAS CMBL CNKSR1 CNKSR2 CNNM4 CNOT1 CNOT2 CNOT7 CNTFR COL14A1 COL3A1 COL6A3 COMMD7 COMT COPS3 COPS4 COPS5 COQ10B COQ2 COQ9 COX5A COX5B COX6C COX7B CPEB3 CPEB4 CPSF7 CPXM2 CRAT CRBN CREB1 CREB3 CREBBP CRLS1 CRTC1 CRYZ CRYZL1 CSDE1 CSNK1G3 CSNK2B CSPP1 CSRP1 CSTF1 CSTF2 CTNNAL1 CTNND1 CTSL CTTNBP2NL CUL5 CUL9 CUTA CXCL12 CXXC1 CXorf38 CYB561D1 CYB5R1 CYBRD1 CYCS CYP2A6 CYRIB CYTIP DAB2 DALRD3 DAPK2 DAZAP1 DCAF13 DCAF7 DCBLD1 DCTN1 DCTN3 DCTN6 DCUN1D1 DCUN1D2 DCUN1D5 DDB1 DDHD1 DDHD2 DDI2 DDR1 DDX17 DDX42 DECR1 DECR2 DEDD DEDD2 DELE1 DENND1A DES DESI2 DGKZ DHFR DHRS1 DHRS4 DHRS7C DHX32 DLG1 DLG5 DLST DMAC2L DMD DNAJB2 DNAJC10 DNAJC13 DNAJC19 DNAJC7 DNAL1 DNM1 DNM2 DONSON DOP1A DPAGT1 DPCD DPF2 DPH3 DPM1 DPY19L4 DPY30 DPYSL2 DST DTNBP1 DTWD1 DUSP10 DUSP11 DUSP19 DVL3 DYNC1I2 DYNLRB1 DYRK1B DYSF E2F4 E2F6 EBAG9 ECE1 ECHS1 ECM1 ECPAS ECSIT EEF1B2 EEF1G EFCAB14 EFEMP2 EFNA1 EFS EGF EGFL7 EGLN1 EGLN2 EHBP1 EHBP1L1 EHMT2 EIF2A EIF2AK1 EIF2D EIF3E EIF4A2 EIF4ENIF1 EIF4G1 EIF4G2 EIF4G3 EIF4H EIPR1 ELF1 ELL2 ELMO2 ELMOD3 ELP2 EMC1 EMC2 EMC9 EMILIN2 EML3 EMSY ENAH ENO3 ENPEP ENPP2 ENTPD1 EP400 EPAS1 EPB41L3 EPC1 EPHX2 EPS15 EPS15L1 ERGIC2 ERI3 ERLEC1 ERLIN1 ERMARD ERO1A ESD ESYT2 ETFB ETFDH EVI5L EWSR1 EXOC1 EXOC2 EXOC7 EXOSC9 EXTL1 F8 FADS1 FAM13B FAM149A FAM151B FAM162A FAM171A1 FAM185A FAM193B FAM199X FAM216A FAM219B FAM3A FAM3C FAM53B FAN1 FAP FAR1 FASN FBLN1 FBP2 FBXL3 FBXL5 FBXO9 FBXW11 FBXW4 FBXW8 FCER1G FCGRT FDX2 FGD2 FHIP2A FHOD1 FHOD3 FIBP FIP1L1 FKBP14 FKBP2 FKBP5 FKBP7 FLNC FLOT1 FMNL1 FMR1 FN1 FOXN3 FOXRED1 FRAS1 FRMD6 FRY FUBP1 FUBP3 FURIN FUS FXN FXR1 FYCO1 FYTTD1 G6PC3 GAB1 GABARAPL2 GABBR1 GABPB2 GADD45B GADD45G GALK2 GALNT11 GANC GAPVD1 GAREM1 GATAD1 GATAD2A GCLC GDE1 GEMIN8 GET3 GFPT1 GGCX GGTA1 GHR GKAP1 GLI4 GLRX3 GLT8D2 GLYR1 GNAS GNB1L GNG10 GNL2 GNPNAT1 GOLGA4 GOLGB1 GOLIM4 GOLPH3L GOSR1 GPANK1 GPD1 GPI GPM6B GPR180 GPR34 GPRASP3 GPX8 GRAMD1A GRB10 GRK2 GRK3 GRK4 GSDMD GSE1 GSK3B GSTZ1 GTF2A2 GTF2B GTF2H3 GTF3A GTPBP1 GTPBP10 GUCD1 GUF1 GYG1 GYS1 H2AZ1 HACE1 HACL1 HADH HAGHL HARS2 HAUS1 HAUS2 HAUS7 HBS1L HCFC1 HCFC1R1 HDAC3 HDAC5 HDDC2 HEATR5A HEBP2 HECTD1 HEMK1 HEXA HGSNAT HHATL HINT3 HIPK3 HK1 HMCES HMCN2 HMGB1 HNMT HNRNPC HNRNPD HNRNPH1 HNRNPH3 HNRNPK HNRNPLL HNRNPM HNRNPUL1 HOMER1 HOMER2 HP1BP3 HSD17B4 HSD17B7 HSD17B8 HSD3B7 HSDL1 HSDL2 HSF2 HSF4 HSP90B1 HSPB8 HSPH1 HUWE1 HYCC1 HYOU1 IAH1 ICMT IDH3A IFFO1 IFT20 IFT25 IFT52 IGF1 IGFBP7 IKBKG IKZF5 IL11RA IL13RA1 IL17RC IL33 IL4R ILF3 IMMP1L IMMT INIP INPP4A INTS13 INTS6L IPO7 IQCJ-SCHIP1 IQSEC1 IRF2 ISCA1 ITCH ITGAV ITGB1 ITGB4 ITGB8 JADE1 JAG1 JAG2 JAK2 JPH1 JTB KANSL1 KANSL1L KAT2A KAT2B KAT5 KAT7 KAT8 KATNBL1 KCNN3 KCNT1 KCTD9 KDM1A KDM5C KDM6A KDM8 KGD4 KHK KIAA0232 KIAA0513 KIAA1217 KIDINS220 KIF1B KIF1C KIRREL1 KLF4 KLHDC3 KLHL29 KLHL40 KLRK1 KRAS KSR1 KTN1 KXD1 KYAT3 LACTB LACTB2 LAD1 LAMP2 LAMTOR2 LAMTOR3 LANCL2 LARP4 LARP4B LAS1L LAYN LDB3 LDHD LDLR LDLRAD4 LGALS8 LGI4 LIFR LIG1 LIMK2 LIN54 LIPA LMBRD1 LMF2 LPCAT4 LPIN3 LRCH3 LRPPRC LRRC2 LRRC20 LRRC28 LRRFIP2 LRRK2 LSM1 LSM14A LSM6 LTA4H LTBP2 LTO1 LUC7L3 LVRN LYRM1 LYSMD3 LZIC LZTFL1 LZTS2 M6PR MACF1 MACROD1 MACROH2A1 MAGED2 MAGIX MAGT1 MAN2A2 MAN2C1 MANEA MAOA MAP1LC3A MAP1LC3B MAP2K2 MAP2K6 MAP2K7 MAP3K14 MAP4 MAP7D3 MAPDA MAPK1IP1L MAPK6 MAPK9 MAPT MAST2 MAT2B MAVS MAX MBD1 MBD2 MBIP MBNL1 MCAM MCM3AP MCOLN1 MCRIP2 MDM2 MECOM MED1 MED10 MED12 MED13 MED16 MED25 MED31 MED8 MEDAG MEF2A MEF2C MEF2D MEMO1 METAP2 METTL17 METTL21A METTL5 MFN2 MFSD1 MFSD11 MGLL MGRN1 MIB2 MICOS10 MICOS13 MIDN MIEN1 MIF4GD MIOS MITD1 MKRN1 MLF1 MLLT1 MLLT10 MLST8 MLX MMACHC MMADHC MMGT1 MMP19 MOB4 MON1A MON2 MORF4L1 MORF4L2 MORN2 MOSPD1 MPC2 MPDZ MPHOSPH9 MPV17L2 MPZL1 MROH1 MRPL15 MRPL18 MRPL24 MRPL3 MRPL38 MRPL48 MRPL55 MRPL9 MRPS11 MRPS15 MRPS24 MRPS26 MRPS28 MRTFA MSL1 MSL3 MSMB MSN MSS51 MTARC2 MTDH MTF2 MTFMT MTIF2 MTMR1 MTMR10 MTMR11 MTMR14 MTMR2 MTMR3 MTX2 MUS81 MYBPH MYCBP2 MYL1 MYL11 MYL6 MYNN MYO18B MYOM1 MYOT MYOZ1 MYPN NAA10 NAA50 NADK2 NAF1 NAGK NAGLU NAMPT NAP1L1 NAP1L4 NARF NARS1 NAT9 NAXD NAXE NBR1 NCAM1 NCAPH2 NCKAP5L NCLN NCOA1 NCOA3 NCOA4 NCOA6 NCSTN NDUFA10 NDUFA13 NDUFA5 NDUFAF3 NDUFAF7 NDUFB3 NDUFB5 NDUFB6 NDUFB8 NDUFB9 NDUFC2 NDUFS2 NDUFS4 NDUFS7 NDUFV2 NEB NECAP2 NEDD4 NEDD8 NEK1 NEK4 NELFCD NELFE NEURL1 NEXN NF1 NFAT5 NFATC2 NFE2L1 NFE2L2 NFKBIA NFKBIL1 NFYB NFYC NHERF1 NHERF2 NHP2 NIBAN3 NID2 NISCH NIT1 NKIRAS1 NKTR NMD3 NME2 NMRAL1 NMRK2 NNAT NOB1 NOC3L NOP58 NOSIP NOTCH4 NPHP1 NPR2 NPRL3 NR1D2 NR1H2 NR1H3 NR2C1 NR2C2 NR2F2 NR2F6 NR3C1 NR4A2 NRAP NRAS NRDC NRP1 NRSN1 NSDHL NSFL1C NSUN2 NSUN5 NT5C NTHL1 NTMT2 NTN4 NUCB1 NUCKS1 NUDC NUDT13 NUDT17 NUDT4 NUDT6 NXN NXT2 OAT OAZ2 OBSL1 OCIAD1 OCRL OGA OGFOD2 OGFOD3 OGT OLFM1 OLFML2A OPTN ORC4 OSBPL11 OSBPL6 OSGEP OSGEPL1 OSTC OXA1L OXCT1 P2RX6 P4HA1 P4HA2 PABIR2 PACSIN2 PAIP1 PAK1 PAK2 PALM PAM PAN3 PAPOLA PAQR3 PAQR6 PARD3 PARK7 PARP11 PATL1 PBDC1 PBLD PBX1 PBX3 PCBP2 PCBP4 PCCB PCDH17 PCED1A PCNP PCNX1 PDCD2 PDCD5 PDE4DIP PDE7A PDE7B PDE8A PDHX PDK3 PDK4 PDLIM3 PDZD11 PEAR1 PEBP4 PECAM1 PEDS1 PELI2 PEMT PER1 PET100 PEX11A PEX11B PEX13 PEX14 PEX19 PEX5 PEX7 PFDN5 PFKFB1 PGAM2 PGAP3 PGGT1B PGK1 PGLS PGM2L1 PHC1 PHF1 PHF11 PHF14 PHF20L1 PHKB PHKG1 PHLDB2 PHLDB3 PHPT1 PI15 PI16 PI4KB PICALM PICK1 PIGU PIK3C2B PIK3C3 PIK3IP1 PIKFYVE PIR PITPNB PITPNM2 PJA2 PKD1 PKD2 PKIA PKN2 PLA1A PLA2G12A PLAA PLAAT1 PLAAT3 PLAC8 PLBD2 PLCB4 PLCD1 PLEKHA8 PLEKHG3 PLEKHH3 PLEKHJ1 PLEKHM2 PLIN2 PLOD2 PLP1 PLPP1 PLPP2 PLS3 PLXDC1 PLXND1 PMS1 PMS2 PNCK PNISR PNKP PNPLA4 PNPLA6 POLDIP3 POLG POLI POLR1A POLR1H POLR2B POLR2I POLR3F POLR3H POMT1 PON2 POPDC1 POSTN PPA2 PPARD PPFIBP1 PPHLN1 PPID PPIL4 PPM1J PPM1M PPP1CB PPP1R12A PPP1R12C PPP1R13B PPP1R14A PPP1R14C PPP1R1B PPP1R3A PPP1R3F PPP2R5C PPP2R5D PPP3CB PPP4R3B PPP6R1 PPP6R2 PPRC1 PPT2 PRAF2 PRDX2 PRDX4 PRDX6 PRKAA1 PRKAA2 PRKAB2 PRKAG1 PRKAG3 PRKAR1A PRKD3 PRMT5 PRMT9 PRPF19 PRR14 PRRC2A PRRC2C PRXL2A PRXL2B PSAP PSIP1 PSMA2 PSMA3 PSMA6 PSMB1 PSMB4 PSMC2 PSMD11 PSMD2 PSMD4 PSME4 PSMG1 PSTPIP2 PTBP1 PTCD2 PTEN PTGES3 PTOV1 PTP4A2 PTPA PTPN13 PTPN21 PTPN4 PTPN6 PTPRG PTS PTTG1IP PUM2 PUS1 PVALB PXYLP1 QSER1 QTGAL R3HCC1L R3HDM1 R3HDM4 RAB11A RAB14 RAB22A RAB9A RABAC1 RABEP1 RABGAP1 RABGGTB RAD23B RAD9A RALY RANBP9 RANGRF RAPGEF1 RAPGEF2 RAPH1 RARS1 RASL11B RASSF8 RAVER2 RBBP6 RBBP7 RBL1 RBM10 RBM18 RBM19 RBM26 RBM33 RBM39 RBM41 RBM5 RBM6 RBMS2 RBPJ RCAN1 RCOR3 RCSD1 RDH5 REPS1 REPS2 RESF1 RETREG1 REV1 REX1BD RFESD RFFL RFK RFX1 RFX2 RFXANK RFXAP RGP1 RGS12 RGS3 RHBDL1 RHOQ RIC8A RIC8B RICTOR RIF1 RIOK3 RIPK1 RIPOR1 RIT1 RLIG1 RMDN1 RMP64 RNASEH2A RNASEH2C RNF10 RNF121 RNF125 RNF130 RNF14 RNF149 RNF167 RNF19A RNF19B RNF214 RNPEPL1 RNPS1 ROBO4 ROCK1 ROCK2 ROGDI RPF2 RPL12 RPL13 RPL13A RPL22 RPL26 RPL30 RPL31 RPL35 RPL5 RPL9 RPS16 RPS17 RPS18 RPS2 RPS20 RPS23 RPS27A RPS28 RPS3A RPS4X RPS6KA2 RPS6KA3 RPS6KB2 RPS6KC1 RPUSD1 RPUSD3 RRAGC RRAS RRP15 RRP8 RSL24D1 RTF2 RTN4 RUFY3 RUNX1 RUSC2 RXRB RYR1 S100A10 S100A14 S100A16 SAAL1 SAMD4A SAMD8 SAMSN1 SAP130 SAP30BP SAR1B SARNP SAT1 SBF1 SBNO1 SC5D SCAF11 SCARA5 SCARB1 SCFD1 SCN4A SCO1 SCYL1 SDC4 SDCBP SDE2 SDF2 SDHB SEC11C SEC24A SEC24B SEC31A SEC61A2 SEC62 SECISBP2L SELENOK SELENOO SEMA3F SEMA3G SEMA4D SEMA6C SENP2 SENP6 SENP7 SEPTIN4 SEPTIN5 SEPTIN6 SEPTIN9 SETD9 SF1 SF3B6 SGMS2 SGPP1 SH2B2 SH3BGR SH3KBP1 SH3PXD2A SHARPIN SHLD2 SHOC2 SIDT2 SIK3 SIKE1 SIM2 SIN3B SIRT1 SIRT2 SLAIN2 SLC12A2 SLC15A4 SLC16A5 SLC22A17 SLC22A23 SLC25A17 SLC25A19 SLC25A20 SLC25A32 SLC25A4 SLC25A45 SLC29A1 SLC29A2 SLC30A9 SLC33A1 SLC33A2 SLC35A2 SLC35B3 SLC35F5 SLC37A4 SLC38A3 SLC38A4 SLC39A13 SLC39A3 SLC41A1 SLC43A2 SLC49A3 SLC4A7 SLC5A6 SLC68A1 SLC8A3 SLC9A7 SLC9A8 SLIRP SMAP1 SMARCA4 SMARCB1 SMC3 SMC4 SMC6 SMG5 SMG7 SMIM11 SMPD2 SMPD4 SMPX SMTN SMTNL2 SMYD1 SMYD2 SNAPC3 SNAPIN SNF8 SNRNP27 SNRPA1 SNRPE SNTA1 SNTB2 SNU13 SNUPN SNX11 SNX14 SNX16 SNX25 SNX30 SOCS7 SORBS2 SORBS3 SOS2 SPARCL1 SPAST SPATA24 SPATA6 SPATA7 SPATS2L SPEG SPHK1 SPI1 SPNS1 SPNS2 SPRED2 SPTAN1 SQSTM1 SRM SRP72 SRP9 SRRM2 SRSF10 SRSF7 SS18 SSBP2 SSH2 SSPN ST3GAL4 ST6GALNAC2 ST6GALNAC6 ST7L STAB1 STAC3 STAG2 STARD7 STING1 STK16 STK25 STK38 STMN1 STRBP STRIP2 STT3B STUB1 STX16 SUMF1 SUN2 SUSD1 SVIL SWI5 SWT1 SYAP1 SYNC SYNE2 SYNPO2L SYNRG SYTL2 TAB2 TACC2 TAF1A TAF2 TAF4B TAF9B TAGLN TAMALIN TAMM41 TANGO2 TARBP1 TASOR2 TATDN3 TAX1BP1 TBC1D15 TBC1D25 TBC1D9B TBX3 TCAIM TCEANC TCF4 TCF7L2 TCTN1 TDP2 TDRD7 TEAD4 TECR TELO2 TEPSIN TERF1 TERF2 TESC TET2 TEX2 TFB1M TFDP2 TFE3 TFEB TFRC TGFBRAP1 THAP7 THNSL2 THOC2 THOC7 THRA THRAP3 THSD1 THUMPD2 TIMM17B TIMM9 TLE4 TM2D3 TM4SF1 TM6SF1 TMCO6 TMED10 TMEM106A TMEM126A TMEM126B TMEM129 TMEM131 TMEM134 TMEM141 TMEM143 TMEM168 TMEM182 TMEM183A TMEM184A TMEM205 TMEM214 TMEM220 TMEM222 TMEM245 TMEM260 TMEM268 TMEM33 TMEM38A TMEM44 TMEM63B TMF1 TMLHE TMOD1 TMOD4 TMSB4X TMTC3 TMTC4 TNFRSF11A TNFRSF12A TNFRSF1A TNIP1 TNNC1 TNNC2 TNNI1 TNNT1 TNPO1 TNPO3 TOGARAM1 TOM1L1 TOMM22 TOMM40 TOMM40L TOP2B TOR1B TOX4 TP53I13 TP53INP2 TPM3 TPP1 TPPP3 TPRKB TRABD TRAK1 TRAM1 TRAP1 TRAPPC1 TRAPPC13 TRAPPC4 TRAPPC6B TRAPPC9 TRDN TRIM23 TRIM35 TRIM37 TRIP4 TRIP6 TRMT11 TRMT2A TRNAU1AP TRPM7 TRPT1 TRRAP TSC2 TSC22D2 TSEN15 TSLIG3A TSPAN17 TSR3 TSTD2 TTBK2 TTC14 TTC17 TTC23 TTC28 TTC31 TTYH2 TUT7 TWF1 TXLNA TXLNB TXN2 TXNDC15 TXNL1 TXNRD3 TYK2 U2AF1 U2SURP UACA UAP1 UBA1 UBA2 UBA3 UBALD2 UBE2D4 UBE2J1 UBE2K UBE2L3 UBE2L6 UBE2Q2 UBE2V1 UBE2V2 UBE3C UBFD1 UBL4A UBP1 UBQLN1 UBR1 UBR5 UBXN8 UCK1 UFC1 UFSP2 ULK1 ULK2 ULK3 UNC45B UNC5B UNK UPRT UQCRC1 URM1 UROD UROS USF2 USP11 USP16 USP2 USP24 USP25 USP28 USP30 USP4 USP45 USP53 USP54 USP7 UTP6 UXS1 UXT VAMP4 VAPB VCAN VCF1 VDAC1 VEGFA VIM VIRMA VLDLR VPS26A VPS26C VPS29 VPS36 VRK2 VRK3 WAC WASHC1 WASHC4 WBP1 WBP2 WDFY3 WDR13 WDR20 WDR33 WDR41 WDR45B WDR55 WDR7 WHR1 WIZ WNK1 WNT4 WRAP73 WSB2 WSCD1 WWP1 XIAP XPNPEP1 XPO1 XPO6 XPO7 XYLT2 YAP1 YBX3 YEATS2 YIF1A YIPF1 YIPF2 YIPF7 YJU2B YME1L1 ZBTB44 ZBTB47 ZC3H11A ZC3H14 ZC3H4 ZC3H7A ZCCHC14 ZDHHC2 ZDHHC3 ZDHHC9 ZEB1 ZFAND1 ZFAND2A ZFAND2B ZFR ZFY ZMYM4 ZNF106 ZNF280C ZNF362 ZNF384 ZNF408 ZNF609 ZNF653 ZNF7 ZNF75D ZNF76 ZNF839 ZPR1 ZRANB1 ZYG11A

Column: srep35224-s6.xls-Sol28-Unnamed_1
Caption: Dataset 5
Genes (2163): AAGAB AAK1 AASDHPPT ABCA5 ABCB6 ABCB8 ABCD1 ABHD14A ABHD18 ABI3 ABL2 ABLIM1 ABLIM2 ABLIM3 ABRAXAS1 ACAA1 ACACA ACACB ACADL ACAP2 ACAT1 ACBD3 ACBD4 ACBD6 ACE ACIN1 ACOT8 ACOT9 ACOX2 ACP4 ACSF2 ACSL4 ACSM5 ACSS2 ACTA1 ACTN1 ACTN2 ACTN4 ACTR1B ACTR2 ACYP1 ADAM17 ADAMTS9 ADAMTSL4 ADCY4 ADD3 ADGRA2 ADGRL2 ADH5 ADHFE1 ADIPOR1 ADIPOR2 ADPRS ADSL AEBP2 AFDN AFF4 AFTPH AGFG2 AGO4 AGPAT1 AGPAT4 AGTRAP AHCTF1 AHCY AHCYL1 AIDA AK1 AKAP11 AKAP9 AKIRIN1 AKR7A2 AKT2 AKTIP ALAS2 ALDH2 ALG12 ALG13 ALKBH3 ALKBH6 ALKBH7 ALKBH8 ALPK2 ALS2CL AMBRA1 AMD1 AMOT AMOTL1 AMPD1 AMZ2 ANGEL2 ANK1 ANK2 ANK3 ANKHD1 ANKRA2 ANKRD12 ANKRD2 ANKRD23 ANKRD27 ANKRD28 ANKRD42 ANTKMT ANXA2 ANXA5 AP1B1 AP1G2 AP2A1 AP2A2 AP2M1 AP4B1 AP4E1 AP5M1 APIP APLP2 APOO APOOL APP APPBP2 ARAP1 ARAP3 AREL1 ARF4 ARFIP1 ARHGAP12 ARHGAP21 ARHGAP24 ARHGAP25 ARHGAP6 ARHGEF10L ARHGEF11 ARHGEF12 ARHGEF2 ARID4B ARID5A ARIH1 ARIH2 ARK2N ARL1 ARL5B ARMC6 ARMCX2 ARMCX3 ARMCX6 ARNT ARPC2 ARPC3 ARRB1 ARRDC3 ARSD ARSK ART3 ARVCF ASB10 ASB11 ASB15 ASB6 ASB9 ASF1A ASXL1 ATAT1 ATF2 ATF6B ATG10 ATG13 ATG4D ATG9A ATL2 ATP11C ATP1B4 ATP2A1 ATP5F1B ATP5F1E ATP5MC1 ATP5ME ATP5MF ATP5PB ATP5PO ATP6V1H ATP8B2 ATP9B ATXN7L1 ATXN7L2 ATXN7L3 AVIL AXIN1 AZI2 AZIN1 AZIN2 B3GLCT B3GNT5 BACE1 BACH2 BAG1 BAG3 BAG6 BAP1 BAX BAZ2B BCAM BCAP31 BCAS2 BCAT2 BCKDK BCL2L12 BCL2L13 BCL7A BCL7B BCL7C BCLAF1 BCLAF3 BCOR BEST3 BET1 BET1L BGN BIN1 BIRC2 BLTP1 BLTP2 BLZF1 BMP1 BMP2K BMP6 BOLA3 BPHL BRAF BRD10 BRD2 BRD3 BRD4 BRD8 BRF2 BRIX1 BRMS1 BSDC1 BTBD1 BTRC BUB3 C15orf40 C18orf54 C19orf47 C19orf53 C1QA C1QC C1QTNF2 C1QTNF5 C1orf21 C1orf35 C1orf50 C1orf54 C21orf91 C5orf22 CA13 CA3 CACNA1S CACNB1 CACNG6 CADM1 CALD1 CALHM2 CALM1 CALML4 CALR CAMK1 CAMK2D CAMK2G CAMKK1 CAMKK2 CAMTA2 CAPRIN2 CAPZB CARM1 CARNMT1 CARNS1 CASK CASP2 CASP6 CASQ1 CAST CASTOR1 CATSPER2 CAV2 CBFA2T2 CBFA2T3 CBY1 CCBE1 CCDC112 CCDC136 CCDC15 CCDC186 CCDC22 CCDC24 CCDC28A CCDC51 CCDC61 CCDC62 CCDC88A CCDC90B CCDC9B CCHCR1 CCNC CCNDBP1 CCNG1 CCNG2 CCNH CCNI CCNYL1 CCS CCSER2 CD151 CD247 CD300LG CD36 CD59 CD86 CDC42BPA CDC45 CDHR1 CDK10 CDK20 CDK4 CDK5RAP1 CDKAL1 CDKN3 CDS2 CENPQ CEP120 CEP164 CEP295 CEP57L1 CEP63 CEP83 CEP85L CEPT1 CERS2 CERT1 CETN2 CFAP298 CFI CHAC2 CHCHD10 CHCHD3 CHD1 CHD1L CHD2 CHD3 CHFR CHID1 CHLSN CHODL CHORDC1 CHPT1 CHRDL1 CHRNA9 CHST10 CHTOP CIAO3 CIB1 CILP CISD2 CKMT2 CLASP2 CLCN1 CLCN3 CLDND1 CLIC5 CLINT1 CLIP2 CLK1 CLK2 CLK3 CLUH CMAS CMBL CMTM5 CNKSR1 CNKSR2 CNN1 CNNM4 CNOT1 CNOT12 CNOT2 CNOT7 CNTFR COASY COG6 COG7 COL14A1 COL3A1 COL6A3 COMMD7 COMT COPS3 COPS4 COPS5 COQ2 COQ5 COQ6 COQ9 COX5A COX5B COX6A2 COX6C COX7B CPD CPEB4 CPNE2 CPOX CPT1B CPT2 CRAMP1 CRAT CRBN CREB1 CREB3 CRIM1 CRLF1 CRLS1 CRTC1 CSDE1 CSE1L CSNK1A1 CSNK1E CSNK2B CSPP1 CSRP1 CSTF1 CTNND1 CTSB CTSS CTTNBP2NL CUL5 CUL7 CUL9 CUTA CWC27 CXCL12 CXXC1 CXorf38 CYB561D1 CYB5R1 CYB5R3 CYRIB CZIB DAB2 DALRD3 DARS2 DAXX DAZAP1 DBNL DCAF1 DCBLD1 DCHS1 DCN DCTN1 DCTN6 DCUN1D1 DCUN1D2 DCUN1D5 DDB1 DDHD1 DDHD2 DDR1 DDX17 DDX50 DEAF1 DECR1 DEDD DELE1 DENND10 DENND1A DEPDC5 DEPTOR DERA DES DESI2 DGCR8 DGKH DGKZ DGUOK DHRS1 DHRS11 DHRS3 DHRS4 DHRS7 DHRS7C DHX32 DIAPH1 DLG1 DLG4 DLST DMAC2L DMD DMTN DNAJB11 DNAJB12 DNAJB2 DNAJB6 DNAJC10 DNAJC14 DNAJC19 DNAJC24 DNASE2 DNM1 DNM2 DNMT1 DOK5 DONSON DOP1A DOP1B DPAGT1 DPCD DPF2 DPM1 DPP4 DPY19L3 DPY19L4 DPY30 DRC8 DROSHA DST DTNBP1 DTWD1 DUS2 DUS4L DUSP10 DUSP11 DUSP19 DYNC1I2 DYNLRB1 DYRK1B DYSF E2F6 EBAG9 ECD ECE1 ECI1 ECPAS ECSIT EDC3 EDRF1 EEF1A1 EEF1B2 EEF1G EFCAB14 EFCAB7 EFEMP1 EFEMP2 EFHC1 EFNA1 EFS EFTUD2 EGFL7 EGFL8 EGLN1 EGLN2 EHBP1L1 EHD2 EHMT2 EIF2A EIF2AK1 EIF2AK2 EIF2B1 EIF2D EIF3A EIF3J EIF3M EIF4A2 EIF4ENIF1 EIF4G1 EIF4G2 EIF4H EIF6 EIPR1 ELAVL1 ELF1 ELL2 ELL3 ELP2 EMC1 EMC2 EMC9 EMILIN2 EML3 EMSY ENG ENO3 ENPP2 ENTPD1 EP400 EPAS1 EPB41L1 EPRS1 EPS15 EPS15L1 ERCC8 ERF ERGIC2 ERI3 ERLEC1 ERLIN1 ERMARD ERP44 ESD ESYT2 ETFB ETFDH ETS1 EVI5L EWSR1 EXD3 EXOC1 EXOC2 EXOC7 EXOSC7 EXOSC9 EXTL1 FADS1 FAF2 FAM120A FAM13B FAM13C FAM149A FAM162A FAM174C FAM177A1 FAM193A FAM193B FAM204A FAM219B FAM3A FAM3C FAM53B FAP FAR1 FARSA FASTK FASTKD1 FBLN1 FBP2 FBXL12 FBXL3 FBXL5 FBXW11 FBXW4 FCGRT FDX2 FES FEZ2 FGD2 FGFR1OP2 FHOD1 FHOD3 FIBP FIP1L1 FIS1 FKBP2 FKBP5 FKBP7 FKTN FLNB FLNC FLOT1 FMO1 FMO2 FMR1 FN1 FNBP1 FOXN2 FOXN3 FOXRED1 FRAS1 FRY FSD1L FUBP1 FUBP3 FUNDC1 FURIN FUS FXR1 FYCO1 FYN FYTTD1 G3BP2 G6PC3 GAB1 GABBR1 GABPB2 GADD45G GALK2 GALNT11 GAMT GANC GAPVD1 GAREM1 GATA3 GATAD2A GCC2 GCFC2 GCLC GDE1 GDI2 GEMIN8 GET3 GET4 GFM1 GFPT1 GGT5 GGTA1 GHR GK GKAP1 GLE1 GLI4 GLIS2 GLOD4 GLRX3 GLT8D1 GLT8D2 GLYR1 GMDS GNAS GNB1L GNG10 GNL2 GNL3 GNPDA2 GNPNAT1 GOLGA4 GOLGB1 GOLIM4 GOLPH3L GORASP2 GOSR1 GPANK1 GPATCH2L GPD1 GPKOW GPN1 GPR180 GPR34 GPX8 GRAMD1A GRB10 GRB2 GRIP2 GRK2 GRK3 GRK4 GRN GSDMD GSE1 GSTZ1 GTF2A2 GTF2B GTF3A GUCD1 GUF1 GYG1 GYS1 H3-3B HACL1 HADH HADHA HAUS1 HAUS2 HCFC1 HCFC1R1 HDAC6 HDAC9 HDDC2 HEATR5A HEATR5B HECTD1 HEMK1 HEXA HEXB HHATL HID1 HINT3 HIPK3 HMCN2 HMGN3 HNMT HNRNPC HNRNPD HNRNPH1 HNRNPH3 HNRNPK HNRNPLL HNRNPM HNRNPR HOGA1 HOMER1 HOMER2 HP1BP3 HPS4 HSD17B10 HSD17B4 HSD17B7 HSD17B8 HSD3B7 HSDL1 HSDL2 HSF2 HSF4 HSPB8 HSPH1 HUWE1 HYAL2 HYCC1 HYOU1 IAH1 ICOSLG IDH3B IFI44 IFNGR1 IFRD1 IFT20 IFT25 IFT46 IFT52 IGF1 IGFBP7 IGHMBP2 IGSF1 IKBKG IL11RA IL17RC IL18BP ILF3 IMMP1L IMMT IMPA2 ING3 INIP INO80C INPP4A INPP5B INPP5F INPPL1 INTS6L INVS IQCE IQSEC1 IQSEC2 IRAG1 IRAK4 IRF2 IRF9 ISCA1 ITCH ITGA5 ITGAV ITGB1 ITGB1BP2 ITGB4 ITGB6 ITGB8 ITGBL1 ITIH4 ITM2B IVD JADE3 JAG2 JAK3 JTB KANSL1L KAT2B KAT5 KAT7 KAT8 KATNBL1 KCNJ3 KCNT1 KCTD9 KDM1A KDM2A KDM3A KDM5B KDM5C KDM6A KGD4 KHK KHSRP KIAA0232 KIAA0513 KIAA1191 KIAA1217 KIDINS220 KIF1B KIF1C KIRREL1 KLF4 KLF6 KLHDC2 KLHDC3 KLHDC8B KLHL2 KLHL29 KLHL40 KMT2E KRAS KSR1 KTN1 KXD1 L2HGDH LACTB LACTB2 LAD1 LAMB1 LAMP2 LAMTOR2 LAMTOR3 LAMTOR4 LANCL2 LARP4 LARP4B LAS1L LDB3 LDHD LDLRAD4 LENG8 LGALS12 LGALS8 LGI4 LIFR LIMK2 LIN54 LIPA LITAF LIX1L LMBR1L LMCD1 LMF2 LONRF1 LONRF3 LPCAT4 LRCH3 LRIG1 LRP12 LRRC2 LRRC28 LRRC36 LRRFIP2 LSM1 LSM14A LSM6 LTA4H LTBP2 LTO1 LUC7L LYPLA2 LYRM1 LYSMD3 LZIC LZTFL1 LZTR1 M6PR MACF1 MACROD1 MACROH2A1 MAF1 MAGED1 MAGED2 MAGI1 MAGIX MAGT1 MAMSTR MAN2A2 MAN2C1 MAOA MAP1LC3B MAP2K2 MAP2K7 MAP3K14 MAP3K2 MAP4 MAPK9 MAPKAPK5 MAPT MARF1 MATN2 MAVS MAX MBD1 MBIP MBNL1 MBNL2 MBOAT7 MBTPS1 MCAM MCOLN1 MCRIP2 MCUR1 MDC1 MDM2 MDM4 ME2 MECOM MED1 MED10 MED12 MED14 MED16 MED25 MED28 MED31 MED8 MEDAG MEF2A MEF2C MEF2D MEGF10 MEGF8 MEMO1 MEOX1 METAP1 METAP2 METTL14 METTL21A METTL5 MFGE8 MFN2 MFSD11 MFSD8 MGLL MGMT MGRN1 MIB2 MICAL3 MICOS13 MIEN1 MIF4GD MINK1 MIOS MKLN1 MKRN1 MLF1 MLLT1 MLX MLXIPL MMADHC MMGT1 MMP14 MNDA MOB1B MOCS2 MON1A MON2 MORC2 MORC3 MORF4L1 MORF4L2 MORN2 MOSPD1 MOSPD2 MPC2 MPDZ MPHOSPH8 MPHOSPH9 MPI MPND MPV17L2 MRPL11 MRPL15 MRPL18 MRPL2 MRPL24 MRPL42 MRPL48 MRPL52 MRPL55 MRPL9 MRPS24 MRPS28 MRPS5 MRTO4 MSL1 MSMB MSN MSRB2 MSRB3 MSS51 MTARC2 MTDH MTERF3 MTIF2 MTMR1 MTMR10 MTMR11 MTMR2 MTMR3 MTX2 MUL1 MUS81 MVK MVP MYBPC1 MYCBP2 MYG1 MYH1 MYH2 MYH7 MYH7B MYL1 MYL11 MYL3 MYL6 MYL9 MYNN MYO18B MYOC MYOM1 MYOT MYPN MYSM1 NAA10 NAA16 NAA50 NAAA NADK2 NAGK NAGLU NAMPT NAP1L1 NAP1L4 NAPA NASP NAT9 NAXD NBN NBR1 NCAM1 NCKIPSD NCOA1 NCOA2 NCOA3 NCOA4 NCOA7 NCSTN NDOR1 NDRG3 NDUFA10 NDUFA13 NDUFA5 NDUFAF3 NDUFAF6 NDUFB3 NDUFB9 NDUFC2 NDUFS1 NDUFS2 NDUFS7 NDUFV2 NECAP2 NEDD8 NELFCD NELFE NEURL1 NEXN NF1 NFAT5 NFATC2 NFATC3 NFE2L1 NFE2L2 NFIB NFKBIL1 NGLY1 NHERF1 NHERF2 NHP2 NID2 NIT1 NKTR NMD3 NME2 NMRK2 NNAT NOB1 NONO NOP58 NOX4 NPHP1 NPR2 NPRL2 NPTN NR1H2 NR1H3 NR2C1 NR2C2 NR2F2 NR4A2 NRAP NRAS NRBF2 NRIP2 NRP1 NRSN1 NSDHL NSFL1C NSRP1 NSUN2 NTMT1 NTMT2 NTN4 NUBP2 NUCB1 NUDCD3 NUDT13 NUDT17 NUDT22 NUP62CL NUP98 NXN NXPE3 NXT2 OAF OAT OBI1 OBSL1 OCIAD1 OCRL ODF2L ODR4 OGA OGFOD3 OGT OLFM1 OLFML2A ORC4 ORMDL1 ORMDL2 OSBPL6 OSBPL9 OSGEP OSGEPL1 OSTC OSTF1 OTUD7B OTULIN OXA1L OXNAD1 P2RX6 P3H2 P4HA1 P4HA2 PAAF1 PABIR2 PABPC4 PAFAH2 PAIP1 PAIP2 PAK1 PALLD PALM PAM PAN3 PAPOLA PAQR6 PARD3 PARK7 PARL PARP11 PARP16 PARP6 PARVB PATL1 PBDC1 PBLD PBX1 PBX3 PCBP2 PCBP4 PCCB PCED1A PCIF1 PCNP PCNX1 PCNX3 PCYOX1 PCYT1B PDCD4 PDCD5 PDE4DIP PDHX PDK4 PDLIM3 PDLIM4 PDLIM5 PDZD11 PEAR1 PEBP4 PECAM1 PEDS1 PELI3 PEMT PER1 PET100 PEX11A PEX11B PEX14 PEX19 PEX5 PFKFB1 PGAM2 PGAP3 PGF PGK1 PGLS PGM2 PGM2L1 PGM5 PHACTR4 PHB2 PHF1 PHF11 PHF14 PHF2 PHF20L1 PHKB PHLDB2 PHOSPHO2 PHPT1 PHTF1 PHYH PI16 PI4KA PI4KB PIGF PIGN PIGU PIGX PIK3C2B PIM3 PIP4K2A PIR PITPNB PITPNM2 PJA2 PKIA PKN1 PLA1A PLA2G12A PLAA PLAAT1 PLAAT3 PLAC8 PLBD1 PLCD1 PLD1 PLD4 PLEKHA4 PLEKHG3 PLEKHH3 PLEKHJ1 PLEKHM1 PLEKHM2 PLGRKT PLIN2 PLOD2 PLPP1 PLS3 PLSCR4 PM20D1 PMS1 PNISR PNKP PNPLA4 PNPLA6 POLDIP3 POLG POLI POLK POLR2I POLR2M POLR3GL POLR3H PON2 PORCN POSTN PPA2 PPARD PPFIBP1 PPHLN1 PPIA PPIG PPIP5K1 PPIP5K2 PPOX PPP1R12A PPP1R12C PPP1R14A PPP1R18 PPP1R1B PPP1R3A PPP1R3F PPP2R1B PPP2R5A PPP2R5C PPP2R5D PPP3CB PPP4R3B PPP6R1 PPP6R2 PPP6R3 PPT2 PRADC1 PRDM5 PRDX2 PRELID3B PREPL PRG4 PRIM1 PRKAA2 PRKAB2 PRKAG1 PRKAG3 PRKD3 PRKRA PRMT9 PROM1 PROS1 PRPS2 PRR5L PRRC2A PRRC2B PRRC2C PRRG1 PRRG2 PRX PRXL2B PSAP PSAT1 PSMA2 PSMA3 PSMA5 PSMA6 PSMB1 PSMC6 PSMD11 PSMD2 PSME4 PSMG1 PSPC1 PSPH PSTPIP2 PTAR1 PTBP1 PTCD2 PTCD3 PTCH1 PTEN PTP4A2 PTPA PTPMT1 PTPN13 PTPN21 PTPN3 PTPN4 PTPRG PTPRJ PTPRM PTS PTTG1IP PUM2 PUS1 PXDC1 PXYLP1 PYGM QKI QSER1 R3HDM1 R3HDM4 RAB10 RAB11A RAB11B RAB22A RAB27A RAB2B RAB3GAP2 RAB9A RABAC1 RABEP1 RABGAP1 RABGGTB RAD23A RAD23B RAD9A RAE1 RAI14 RALY RANBP2 RANBP9 RANGRF RAPGEF1 RAPGEF2 RAVER1 RBBP6 RBBP7 RBL1 RBM10 RBM26 RBM33 RBM34 RBM38 RBM39 RBM41 RBM5 RBM6 RBMS2 RBPJ RBPMS2 RC3H1 RCAN1 RCBTB2 RCC1L RCOR3 RCSD1 RDX REEP3 REEP4 RESF1 RETREG1 RETREG2 RETSAT REV1 REX1BD RFESD RFX1 RFX2 RFXANK RFXAP RGCC RGS12 RGS3 RGS5 RHBDL1 RHEB RHOJ RHOQ RIC8B RIF1 RIGI RIMOC1 RING1 RINT1 RIOK3 RIPOR1 RIT1 RLIG1 RMDN1 RMND1 RMP64 RNASEH2A RNASEH2C RNF10 RNF121 RNF125 RNF13 RNF130 RNF135 RNF138 RNF14 RNF149 RNF150 RNF167 RNF19A RNF207 RNF214 RNF39 RNF5 RNF8 ROGDI RORC RPAP2 RPL13A RPL18A RPL23 RPL26 RPL3 RPL30 RPL31 RPL34 RPL35A RPL5 RPL9 RPP14 RPS10 RPS16 RPS17 RPS20 RPS27A RPS28 RPS3A RPS4X RPS6KA3 RPS6KB2 RPS6KC1 RPUSD3 RRAGC RRAS RRP12 RRP8 RSPH3 RTF2 RTN4 RUFY1 RUFY2 RUNX1 RUSC2 RXFP1 RXRB RYK RYR1 S100A10 S100A14 S100A16 SAAL1 SAE1 SAFB2 SAMD4A SAP18 SAP30BP SAR1B SARNP SAT1 SAT2 SBF1 SBNO1 SCAP SCARA5 SCARB1 SCFD1 SCLY SCN4A SCNM1 SCO1 SCO2 SCYL1 SDC4 SDE2 SDHB SEC11C SEC22C SEC24A SEC24B SEC31A SEC31B SEC61A2 SEC62 SEC63 SECISBP2L SELENOK SELENOO SEMA3F SEMA3G SEMA4D SEMA4F SEMA6C SEMA6D SEMA7A SENP2 SENP6 SENP7 SEPTIN4 SEPTIN5 SEPTIN6 SERBP1 SERTAD4 SETD9 SETX SF1 SFSWAP SGCA SGMS2 SH2B1 SH2B2 SH3BGR SH3BP2 SHARPIN SHC1 SHF SHLD2 SHOC2 SIDT2 SIK3 SIKE1 SIPA1L2 SIRT1 SIRT4 SKIC8 SLC12A2 SLC16A5 SLC19A1 SLC22A5 SLC25A17 SLC25A20 SLC25A28 SLC25A38 SLC25A45 SLC27A3 SLC29A1 SLC29A2 SLC2A8 SLC30A7 SLC30A9 SLC35A2 SLC35B3 SLC35E1 SLC37A4 SLC38A3 SLC38A4 SLC39A13 SLC39A3 SLC41A1 SLC41A3 SLC43A2 SLC44A2 SLC4A7 SLC50A1 SLC7A7 SLC8A3 SLC9A6 SLC9A7 SLIRP SLPI SMAD4 SMAP1 SMARCA2 SMARCA4 SMARCB1 SMARCD1 SMC6 SMG7 SMIM11 SMPD2 SMPX SMTN SMTNL2 SMU1 SMYD2 SMYD4 SNAPC3 SNAPIN SNF8 SNRNP27 SNRPA1 SNRPD1 SNRPE SNRPN SNTA1 SNU13 SNUPN SNX14 SNX17 SNX2 SNX25 SNX30 SOD2 SORBS2 SOS2 SP140 SPARCL1 SPAST SPATA24 SPATS2L SPCS1 SPEG SPHK1 SPI1 SPOP SPPL3 SPRED2 SPRYD3 SPTAN1 SQLE SQSTM1 SRD5A3 SRP72 SRPK1 SRPK2 SRRD SRRM2 SRSF10 SRSF7 SS18 SSBP2 SSH1 SSH2 SSR2 ST13 ST3GAL1 ST3GAL4 ST6GALNAC2 ST6GALNAC6 ST7L STAB1 STAC STAC3 STAG2 STARD7 STAT3 STING1 STK16 STK3 STMN1 STRBP STRN4 STT3B STUB1 STX16 SUCLG1 SUMF1 SUN2 SUPT20H SUPT4H1 SUPV3L1 SUSD1 SUSD2 SUZ12 SVIL SWAP70 SWI5 SYAP1 SYN1 SYNE2 SYNGAP1 SYNPO2L SYNRG SYT7 SYTL2 SZT2 TACC2 TAF15 TAF1A TAF2 TAF9B TAGLN TANGO2 TAPT1 TARBP1 TARBP2 TASOR2 TBC1D10B TBC1D7 TBC1D9B TBCCD1 TBX3 TCAIM TCEA1 TCEAL1 TCEANC TCF3 TCF4 TCF7L2 TCTN1 TDRD7 TEAD3 TEAD4 TECRL TEK TEP1 TERF1 TESK1 TET2 TEX2 TEX9 TFB1M TFDP2 TFE3 TFEB TFRC TGFBR1 THAP1 THAP5 THAP6 THAP7 THBS1 THNSL2 THOC7 THRA THSD1 THUMPD2 THY1 TIAM2 TIMM17B TIMM44 TIMM9 TIPRL TKT TLE4 TLK2 TLR2 TM2D3 TM6SF1 TMC7 TMEM106A TMEM126A TMEM126B TMEM129 TMEM131 TMEM134 TMEM141 TMEM161B TMEM168 TMEM17 TMEM176B TMEM182 TMEM184A TMEM204 TMEM205 TMEM214 TMEM230 TMEM245 TMEM258 TMEM259 TMEM33 TMEM38A TMEM38B TMEM44 TMEM50A TMEM63B TMEM9B TMF1 TMOD1 TMOD4 TMSB4X TMTC4 TNFRSF11A TNFRSF12A TNFRSF1A TNFRSF21 TNFSF13B TNIP1 TNK2 TNKS TNKS2 TNNC1 TNNI1 TNNT1 TNPO1 TNPO3 TNRC6B TNXB TOMM22 TOMM40L TOP1 TOP2B TOR1B TOX4 TP53 TP53INP2 TPD52 TPM3 TPP1 TPPP3 TPRA1 TPRKB TPST1 TRAF3IP2 TRAM1 TRAPPC11 TRAPPC14 TRAPPC4 TRAPPC6B TRAPPC9 TRDN TRIM21 TRIM36 TRIM55 TRIM72 TRIP4 TRIP6 TRMT2A TRMT2B TRNAU1AP TRPM4 TRPM7 TRRAP TRUB1 TSC2 TSC22D2 TSEN15 TSG101 TSLIG3A TSPOAP1 TSR2 TSTD2 TTBK2 TTC17 TTC31 TTC9 TTF1 TTL TUBD1 TUT4 TUT7 TXLNB TXLNG TXN2 TXNDC15 TXNDC17 TXNDC9 TXNL1 TXNRD2 TYK2 U2AF1 U2SURP UACA UAP1 UBA1 UBA2 UBA3 UBA52 UBA6 UBALD2 UBAP1 UBE2D4 UBE2J1 UBE2J2 UBE2K UBE2L3 UBE2L6 UBE2O UBE2Q2 UBE2V1 UBE2V2 UBE2W UBE3A UBE3C UBE4B UBL4A UBLCP1 UBP1 UBQLN1 UBQLN4 UBR1 UBXN8 ULK1 ULK3 UNC119B UNC45B UNC5B UNK UPF3B UPRT UQCRC1 URI1 URM1 UROD UROS USF2 USP11 USP16 USP19 USP2 USP21 USP24 USP25 USP28 USP30 USP33 USP4 USP45 USP5 USP53 USP54 USP7 UXS1 UXT VAMP4 VAPB VARS2 VCAN VEGFA VIM VKORC1L1 VLDLR VMP1 VPS13A VPS26A VPS26C VPS29 VPS36 VRK2 VRK3 VWA5A WAC WAPL WBP1 WBP2 WDFY3 WDR13 WDR20 WDR31 WDR45 WDR55 WDR7 WDR83OS WDR91 WHR1 WIPI1 WIPI2 WIZ WNK1 WRAP73 WSB2 WSCD1 WWP1 XIAP XIRP2 XPC XPNPEP1 XRN1 YAP1 YBX3 YEATS2 YIPF1 YIPF2 YIPF7 YME1L1 ZBTB44 ZBTB47 ZC2HC1A ZC3H13 ZC3H14 ZC3H7A ZCCHC14 ZCCHC9 ZDHHC1 ZDHHC12 ZDHHC3 ZDHHC5 ZDHHC9 ZFAND1 ZFAND2A ZFAND2B ZFR ZFY ZFYVE1 ZMYM2 ZMYM4 ZNF106 ZNF143 ZNF202 ZNF280D ZNF335 ZNF362 ZNF384 ZNF385A ZNF385B ZNF385C ZNF408 ZNF451 ZNF511 ZNF653 ZNF75D ZNF839 ZRANB1 ZYG11A
